Source: Rummagene, which extracts columns of genes from supplementary tables. Genes are given as human symbols even where the study used another organism, and not in the table's order.

Genes (6): MSH5, CLIC1, GPANK1, C6orf47, BAG6, PRB3
Column: v1.xml-Table_2-Group

Paper: PMC5858920
